Paper: PMC11895609
Gene lists read by software from the paper's tables and supplementary files (Rummagene). Names were converted to human gene symbols, whatever the organism studied; row order is not kept.

Column: KJM2-40-269-s004.xlsx-TGFB1I1_UB_positive_correlate_t-Correlated_Gene
Genes (488): A2M, ABCC9, ACOX2, ACTA2, ACTB, ACTC1, ACTG2, ACTN1, ADAM12, ADAM19, ADAM33, ADAMTS10, ADAMTS12, ADAMTS14, ADAMTS16, ADAMTS2, ADAMTS6, ADGRA2, ADGRD1, AEBP1, AGTR1, ALDH1L2, ALPK2, AMPH, ANGPTL1, ANGPTL2, ANTXR1, ANXA6, AOX1, AP1S2, APCDD1L, ARHGAP24, ARHGAP31, ARHGEF17, ARID5A, ARMC9, ARSI, ASPN, ATP10A, ATP8B2, AXL, BAG2, BATF3, BGN, BIN1, BMP1, BNC2, BOC, C1QTNF1, C1QTNF2, C1R, C1S, C4A, CALD1, CALHM5, CAMK2A, CASQ2, CAVIN1, CAVIN3, CCDC102A, CCDC80, CCIN, CCL21, CCL26, CCN1, CCN2, CCN4, CD14, CD248, CD300LB, CDH11, CDH2, CERCAM, CFL2, CHRD, CHRDL2, CHST1, CHSY3, CILP, CLEC11A, CLIP3, CNN1, CNRIP1, CNTNAP1, COL10A1, COL15A1, COL16A1, COL18A1, COL1A1, COL1A2, COL3A1, COL4A2, COL5A1, COL5A2, COL5A3, COL6A1, COL6A2, COL6A3, COL8A1, COL8A2, COLEC12, COMP, COPZ2, COX7A1, CPA3, CPXM1, CPXM2, CREB3L1, CRISPLD2, CRYAB, CSDC2, CSF1R, CSMD2, CSRP1, CTHRC1, CTSK, CXCL12, CYBRD1, CYS1, DACT1, DACT3, DCHS1, DCN, DDR2, DES, DIXDC1, DKK3, DNAJB5, DOK5, DPT, DPYSL2, DPYSL3, EBF1, ECM1, ECM2, EDNRA, EFEMP1, EFEMP2, EHD2, EMILIN1, EMP3, ENPP1, ENTPD1, ETV1, FAM180A, FAM20A, FAM20C, FAP, FBLN5, FBN1, FBXL7, FCGR2A, FERMT2, FGF1, FGF7, FGFR1, FHL1, FHL3, FIBIN, FILIP1L, FKBP10, FLI1, FLNA, FLNC, FMO1, FMOD, FN1, FNDC1, FSTL1, FSTL3, FXYD6, GALNT15, GALNT17, GAS1, GAS6, GAS7, GEM, GFPT2, GGT5, GGTA1, GLI2, GLIPR1, GLIPR2, GLIS1, GLIS2, GLT8D2, GNG11, GNG2, GPC6, GPR68, GPX8, GREM1, GRK5, GSN, GXYLT2, GYPC, HAND2, HEG1, HEPH, HEYL, HGF, HIC1, HLX, HSPA12B, HSPB2, HSPB6, HSPB7, HSPG2, HTRA1, HTRA3, IFFO1, IFITM2, IFITM3, IGDCC4, IGF1, IGFBP5, IGFBP7, IGSF21, IL17B, ILK, IRAG1, ISLR, ITGA11, ITGA5, ITGA7, ITGBL1, JAM2, JAM3, JAZF1, JCAD, JPH2, KANK2, KCNE4, KCNJ8, KCNMB1, KIAA1755, KLF17, KLHL4, LAMA4, LAMB2, LAMP5, LAYN, LEFTY2, LGALS1, LGI2, LHFPL6, LIMS2, LIMS3, LIX1L, LMCD1, LMOD1, LOX, LOXL2, LOXL3, LRP1, LRRC15, LRRC17, LRRC32, LTBP2, LUM, LY86, LY96, LYL1, MAP1A, MAP1B, MARVELD1, MCAM, MEDAG, MEF2C, MEIS3, MEOX2, MFAP4, MFAP5, MFGE8, MFRP, MGP, MMP14, MMP2, MMP23B, MN1, MOXD1, MRC2, MRGPRF, MSC, MSRB3, MXRA7, MXRA8, MYADM, MYH11, MYL9, MYLK, NAALADL1, NACAD, NAP1L3, NAV3, NCAM1, NEGR1, NEXN, NID2, NKAPL, NNMT, NOX4, NRP2, NRXN2, NTM, NTNG2, NXPH3, OGN, OLFML1, OLFML2B, OLFML3, OMD, OSCAR, P2RX1, P3H1, P4HA3, PALLD, PAPSS2, PARVA, PCBP3, PCOLCE, PDE1A, PDGFC, PDGFRB, PDLIM2, PDLIM3, PDLIM7, PDPN, PDZRN3, PHLDB1, PIK3R6, PKDCC, PKIG, PLA2G4C, PLA2G5, PLEKHA4, PLEKHO1, PLEKHO2, PLN, PLPP4, PLPP7, PLXDC1, PLXNA4, PMEPA1, PNMA8B, PODN, PODNL1, POPDC2, POSTN, PPP1R18, PRELP, PRND, PRR16, PRR5L, PRRX1, PRRX2, PRUNE2, PSD, PTGFR, PTGIR, PTGS1, PTH1R, PTPRD, PXDN, RAB23, RAB3IL1, RAMP1, RARRES2, RASA3, RASGRF2, RASGRP4, RASL12, RBM24, RCN3, RECK, REEP2, REM1, RFLNB, RFTN1, RFX8, RGS2, RGS4, RHOJ, RNASE6, ROR2, RRAD, RRAS, RSPO3, RTL3, RUBCNL, RUSC2, SAMD14, SCARF2, SCN1B, SCRG1, SELENOM, SERPINF1, SERPING1, SFRP2, SFRP4, SGCA, SGCD, SGIP1, SH3RF3, SHISAL1, SLC16A2, SLC39A13, SMIM3, SMOC2, SNED1, SOD3, SORBS3, SORCS2, SPARC, SPEG, SPHK1, SPI1, SPON1, SPON2, SRPX, SSC5D, ST6GALNAC5, ST6GALNAC6, STAB1, STARD13, STK32B, STX2, SUGCT, SULF1, SULF2, SYDE1, SYNDIG1, SYT11, TAFA5, TAGLN, TBXA2R, TCEAL7, TENM3, TGFB3, TGFBI, TGM2, THBS1, THBS2, THPO, THY1, TIE1, TIMP1, TIMP2, TIPE3, TM6SF2, TMEM119, TMEM158, TMEM176A, TMEM176B, TMEM240, TMEM59L, TNC, TNFAIP6, TNFSF12, TNFSF4, TNS1, TPM1, TPM2, TPSAB1, TPSB2, TRPV2, TSHZ3, TSPAN18, TSPAN4, TUBA1A, TWIST1, TWIST2, TYROBP, UNC5A, VASN, VCAM1, VCAN, VENTX, VIM, VSTM4, WIPF1, ZCCHC24, ZEB1, ZEB2, ZFPM2, ZNF469, ZNF521, ZYX

Column: KJM2-40-269-s008.xlsx-TGFB1I1_UB_negative_correlate-Correlated_Gene
Genes (485): AASDH, ABCA5, ABHD17B, ABHD17C, ACACA, ACBD5, ACER2, ACIN1, ACVR1B, ADGRV1, ADNP, AFTPH, AGR2, AKAP1, AKAP8, ALAS1, ALDH5A1, ANKRA2, ANKRD17, ANKRD46, AOC2, AP1AR, AP1G2, ARFGEF1, ARFGEF2, ARFGEF3, ARHGAP12, ARHGAP27, ARHGAP32, ARID1A, ARID2, ARL6IP1, ARV1, ATAD2B, ATP10B, ATP8B1, ATXN7L3, ATXN7L3B, BCKDHB, BCLAF1, BDH1, BEND3, BICDL2, BRAF, BRD1, BRWD1, BTAF1, C2CD5, CAMSAP3, CAPN14, CASP9, CASZ1, CCAR1, CCDC125, CCDC14, CCNG2, CCNL1, CCNT2, CCSER1, CD2AP, CD46, CDC42BPG, CDC50B, CEP192, CEP70, CFAP44, CHD6, CHD7, CHERP, CHMP4C, CHP1, CKMT1B, CLCN3, CLINT1, CLUH, CNOT11, CNOT6, COIL, CORO2A, COX18, CPNE3, CPSF6, CRB3, CXADR, CYP4F2, DBT, DCAF16, DCAF7, DCUN1D1, DENND4C, DEPDC4, DHX15, DIP2A, DLG3, DNAJA4, DNAJC14, DNAJC16, DQX1, DTWD2, DTX4, E2F8, EBLN2, EHF, ELF3, ELOVL6, EME2, EPN3, ERBB3, ERI2, ESCO1, ESRP1, ETNK1, EXOC1, EXOC7, FAAH2, FAM117B, FAM133B, FAM162A, FAM3D, FANCL, FASN, FBXO21, FDFT1, FEM1A, FGFR3, FKBP4, FLVCR1, FNBP1L, FOXA1, FOXQ1, FRAT2, GCLC, GCN1, GDPD1, GDPGP1, GEN1, GFM2, GGT6, GK5, GMCL1, GNL3, GOLGA6L9, GOLPH3L, GOSR1, GPD2, GPR75, GRAMD1C, GRHL1, GRHL2, GRIP1, GRSF1, GTF3C2, GTPBP10, GUF1, HADH, HAUS3, HDAC1, HEATR5B, HMGCR, HMGXB4, HOMEZ, HOOK1, HOOK2, HS6ST3, HSD17B4, ID1, IDH1, IGSF9, IKZF2, ILDR1, ILF3, IMPG1, IQCB1, ISOC1, JMJD7-PLA2G4B, KANSL1, KDF1, KDM3A, KDM3B, KHDC4, KLF3, KLF5, KLHL31, KLHL8, KMT2D, KRIT1, KRR1, L2HGDH, LARP1B, LDAH, LIMD1, LMTK2, LNX1, LNX2, LPAR2, LRATD1, LRATD2, LRBA, LRRC1, LRRC8B, LUC7L3, LYPLA1, MAL2, MAOA, MAP3K21, MAP4K3, MAP7, MARS2, MARVELD2, MAU2, MBTD1, MCCC1, MCCC2, MECOM, MED23, METAP1, METTL3, MIER3, MKRN1, MRPL42, MSI2, MTF2, MTMR4, MYLIP, MYNN, MYO6, MYSM1, NAA25, NAA40, NAPEPLD, NARS1, NEK4, NELFA, NFRKB, NFXL1, NFYA, NHSL3, NIPAL1, NMD3, NME9, NSF, NUDT12, NUFIP2, NUP50, OCLN, OFD1, ORC2, ORC4, OTUD3, OVOL1, OXGR1, OXSM, PABIR2, PAN2, PATZ1, PAXBP1, PAXIP1, PCGF3, PCMTD2, PDIK1L, PEX1, PEX11A, PEX19, PGBD2, PGM2, PHF6, PHF8, PHIP, PHLPP1, PICK1, PIGA, PIGN, PIK3C2B, PKN2, PLA2G12A, PLEKHA6, PLEKHA7, PLEKHG6, PLEKHH1, PLS1, PLXNB1, PNN, PNRC2, POC1B, POF1B, POLR1B, POM121, PPFIBP2, PPIP5K1, PPM1B, PRDM10, PRELID3B, PRP4K, PRPF38B, PRR14L, PTCD1, PTCD3, PTK2, PTPRF, PUM2, PXYLP1, QTRT2, RAB11A, RAB11FIP4, RAB25, RAI1, RALGAPA2, RALGPS1, RAPGEFL1, RASEF, RBBP4, RBBP8NL, RBM25, RBM47, RC3H1, RELCH, RMND5A, RNF128, RNF44, RPRD1A, RPS6KA6, RUNDC1, RXRA, SAMD12, SASS6, SDHAF3, SELENOI, SEMA6A, SERAC1, SETD5, SF3B1, SH3YL1, SINHCAF, SLC11A2, SLC22A5, SLC25A10, SLC25A36, SLC38A1, SLC39A6, SLC67A2, SLTM, SMARCAD1, SMARCC2, SMG1, SMIM15, SP1, SPAG17, SPIRE2, SRCIN1, SREK1, SRP9, SRPK1, SRRM1, SRSF1, SRSF10, SRSF11, SRSF2, SRSF6, SS18L1, SSH3, STRC, SUDS3, SUGP2, TADA1, TAF4, TBC1D3, TBX3, TC2N, TCAIM, TCERG1, TDG, TET2, TET3, TFB2M, TFCP2, THOC2, THRB, TIA1, TJP2, TMBIM6, TMEM154, TMEM161B, TMEM33, TMEM68, TMEM69, TMEM94, TNK1, TOB1, TOB2, TOM1L1, TOP2B, TOX3, TPD52, TRAF4, TRERF1, TRIM33, TRMT10A, TRMT10C, TRMT13, TSEN2, TSGA10, TUG1, TWF1, U2AF2, U2SURP, UBE2N, UBE2O, UBN2, UBXN4, UFL1, UGT2B28, UPF1, UQCC1, USF3, USP3, USP30, USP46, USP53, VHL, VPS13A, VTA1, WDFY3, WDR45B, WDR90, WIPF2, WNT8B, YOD1, YTHDC1, YTHDC2, YTHDF2, ZBED4, ZBTB11, ZBTB7B, ZBTB7C, ZBTB9, ZCCHC8, ZDHHC13, ZDHHC21, ZDHHC23, ZFP62, ZKSCAN1, ZMYM2, ZMYND8, ZNF100, ZNF107, ZNF121, ZNF124, ZNF138, ZNF140, ZNF195, ZNF207, ZNF217, ZNF253, ZNF254, ZNF292, ZNF326, ZNF33A, ZNF398, ZNF41, ZNF431, ZNF436, ZNF440, ZNF443, ZNF493, ZNF518A, ZNF552, ZNF562, ZNF57, ZNF587, ZNF664, ZNF675, ZNF678, ZNF680, ZNF687, ZNF708, ZNF711, ZNF714, ZNF721, ZNF749, ZNF786, ZNF823, ZNF91, ZSCAN16, ZSCAN29, ZXDC
